Paper: PMC6036261
Gene lists read by software from the paper's tables and supplementary files (Rummagene). Names were converted to human gene symbols, whatever the organism studied; row order is not kept.

Column: Table_5.XLSX-Sheet1-Unnamed_2
Caption: Supplementary Table **S5**  The target genes predicted of lncRNAs  Click here for additional data file
Genes (131): TSPAN14, ATAD5, ZNF704, NMUR1, ARHGAP26, ITPRIPL2, DOCK1, BACE1, AKAP12, PHACTR4, KANK2, SKAP2, INPP5A, PLEKHG6, MAZ, BUD13, DNAH11, ZSCAN22, STAMBP, WRAP53, LRRC2, GALNT6, MYADM, NEDD4L, TMOD2, NUFIP2, NEK6, SLA2, AGO1, KRT13, GRK7, ERC1, EHD2, KIAA0513, ARSK, NCAPD2, NUDT3, SSR1, RGP1, TULP3, RNF125, IPO9, SPPL3, VIPR2, ALKBH4, DHTKD1, SLX4, SMAD4, MAPT, CNPY2, PER2, MARVELD3, BLCAP, XRN1, CAVIN1, VSIG10, SLC4A1, P3H4, CLCC1, PRKCA, AMIGO3, OLFML2A, ZNF91, NF2, CDK19, QNG1, SAMD5, GOSR1, NLGN2, LRRC3, ZNF286A, ZNF543, HELZ, RFT1, ERCC4, KIF3B, UGDH, ELOVL6, VAPA, ZNF564, RBBP9, MEGF8, HPSE, BCKDHB, USP22, LLPH, TAF1L, HASPIN, EMP2, STEEP1, PTPN3, GMCL1, IMPA2, PAQR7, RPS23, PKNOX1, ZNF764, CDKAL1, CBX5, MYNN, SCIN, PPARA, SELENON, AHRR, CBFA2T2, ZFP64, LYRM2, AIFM2, CAV2, KREMEN1, CFAP68, GSR, ZHX3, KATNAL1, ANKEF1, ZNF587, RRM2, ZNF561, CSNK1G1, QPCTL, NUP62, WNT7B, MAP3K20, INAFM1, RTCA, FOXK1, DNAAF4, ARHGAP11A, CDC42SE2, POGLUT3, KIF1C

Column: Table_4.XLSX-Sheet1-Unnamed_5
Caption: Supplementary Table **S4**  Co-expression of lncRNAs and mRNAs  Click here for additional data file
Genes (28): EDN1, SAMD9L, GUCA2B, CLRN3, GRIN2D, PRKCA, MYH2, SLC16A9, EHF, ALDH1A1, P2RY1, RRM2, ABHD12B, CXCL1, CPA2, IFIT2, CLGN, PRSS1, INHBB, DDN, SYNE3, SCIN, CACNG4, ST3GAL4, POF1B, CALCA, IFIH1, P2RX2

Column: Table_2.XLSX-Sheet1-Unnamed_17
Caption: Supplementary Table **S2**  The significantly differentially expressed mRNAs  Click here for additional data file
Genes (1145): RAD54L, ZNF543, NOB1, CDH15, COBL, HSPB1, CHD4, HSPG2, RBBP9, EMC1, FRMD3, CHKB, ORC5, CAVIN1, CPSF4, KDM2A, PKN3, CFAP119, CHTF18, NLRX1, NCOR2, STRIP1, NOTCH3, KRT14, GRIN2D, PIAS4, KIT, TM2D2, TIMP3, TAGLN, SCIN, ARSK, UGDH, NONO, ZSCAN22, SMAD4, NCAPD3, PHF2, SPDEF, ZNF414, NCS1, KIDINS220, TRIQK, TMEM39B, SEC14L1, PTPN3, SUSD2, TTC23L, ATG4C, CAV1, ING3, LPIN1, STAMBP, TMEM131L, CASP4, FXYD5, BACE1, VPS13B, GATA6, RNF32, RASD2, CMIP, GLIS2, TNXB, RGS9, GLI2, CEP131, NPRL3, ITGB4, CLDN5, FOXJ2, FHL3, EIF1AD, ILF3, TLR3, ABCB6, KDM4B, CACNG6, SETBP1, PNMA1, TMEM221, CHTOP, PCDHGA8, MADD, APOD, IGFBP4, UBE2R2, ZCCHC7, CLP1, ENTREP3, PER2, SPTSSB, ELMOD2, ACOXL, ABCD1, KIAA0232, FAAP20, NFIA, CLN8, DENND2C, UBXN8, IFITM1, UBE4B, FEZ2, GOLGB1, CHIC1, DENND4B, ASPG, CYP4F11, PPARA, STAT2, CAPN13, GADD45G, ALDH1A1, POGLUT3, VPS39, NOS3, NSD2, MTERF3, JADE1, ZUP1, COG2, EEF1D, USP49, SP2, CTNNBIP1, SMC1A, FOXO6, ZNF264, XAB2, IFT122, HUWE1, CALHM2, SCAI, DMXL2, C11orf58, DBT, AKAP12, ASNSD1, MAPK9, KATNAL1, PUS3, CNTROB, B3GAT2, MIEF1, SCARB1, SZT2, PITX2, NLRP13, PLEKHB1, ARHGAP44, NCSTN, KMT2A, CORO7, OLFML2A, PYGL, MAP3K20, ZDHHC21, TRAP1, ZFP90, CYP20A1, LGALS13, KLHL36, ZNF322, LY9, CLCC1, RIT2, PALM3, DMD, FGFR3, ZNHIT6, ITGB2, VPS35L, CD58, BLTP1, OR3A3, GRK7, DENND1B, LEPROT, ZNF597, RASGEF1A, RTCA, TMBIM4, TRUB2, SSBP3, SEC24C, CACNG1, SLC20A2, MANEA, ADPRM, ASB8, RBM15, LRMDA, IPO9, GFI1B, COMMD8, PHACTR4, AGPAT3, SPSB1, IFFO2, ACTMAP, TTC7A, TTC38, AGPS, C1QC, SLC44A2, CRYBG3, ATXN7L1, CACNG4, REG4, TFPI, SLC25A11, CATSPERH, MEF2D, ZBTB24, MBD1, SETD1A, NDUFA10, KIAA1958, FERMT1, KIF3B, QPCTL, PRKACB, PROM2, MYH13, THADA, AP1M1, ABLIM2, DNMT1, GAS2L3, EN1, LRRC61, ESYT1, HLA-F, PDIA6, P2RY4, RANBP3, P2RX2, ELSPBP1, DERL2, ITPRIPL2, FARP1, FRAS1, INHBB, IGF2BP2, ASF1A, DCBLD1, INTS1, IFIT2, ALPG, UBN1, UCN2, DTWD1, SRGAP1, PSME4, ZZEF1, PITPNM3, CSK, NF2, PLCL2, HOOK1, CDC14B, QSER1, RAB7A, DIP2A, ZNF704, RFT1, SERINC2, LRP5, GPC1, CNP, LRRC8D, WDHD1, SH3RF3, PRPF39, SELENON, CAB39, CYP2F1, PCSK6, USP38, MRPL33, ITSN1, SH2D4A, BCKDHB, LSS, ZNF284, KIF1A, FERRY3, NEK6, IVNS1ABP, SYT7, NAP1L5, EDC4, UBR4, SRP68, PRUNE1, SLITRK1, PABPC4, ALKBH4, ARMC9, ZDHHC13, GAS2L1, TNFSF12, CLCN7, ZBED11, NMT1, CYB5R5, HIPK2, VASH2, PDK2, BRSK2, PRSS1, MR1, TTBK2, FAM110B, CBX5, CEPT1, TNS2, ZFAND1, YY1AP1, FBXL4, PDIK1L, RLIG1, PRPF8, MYL9, KBTBD6, SEC24B, POLD3, SNX8, GSAP, DAZAP1, PDX1, XPNPEP3, STK35, CDCA8, ZNF397, TLE4, TENT5B, ZFP64, TRNT1, ECHDC1, ZNF35, SLC4A1, RARG, WNT7B, WSB2, PGGHG, ETV5, MINPP1, DHX29, DOCK1, HLA-DQB1, ARHGEF3, PPIE, RDX, SELENBP1, RAB20, TMEM86B, CALCA, PHF19, PCDHA11, ACSF3, POF1B, CCDC112, GNAZ, RNF125, SMG6, RELL1, EHD2, NATD1, TOR1AIP2, THOC7, VPS26B, POLDIP3, NRCAM, PTPN20, ZNF737, MAP4K5, CEP250, SACK1F, SAMD9, GBP2, MUC17, CYCS, WDR89, TEX19, NFIB, EML1, GPN1, TMOD2, WDR3, RIOX2, WNK2, RNF149, C1GALT1, ARFGAP2, CREG1, TMEM255B, GRTP1, GUCA2B, VIPR2, ETNK2, GMCL1, TUBGCP3, PRKDC, LAMC3, AAK1, WDTC1, AIFM2, CHAF1A, GLCE, IMPA2, DDX1, EEF1AKMT1, G6PD, MT1E, TADA2A, SLC38A9, PPP2R5D, FBXL8, GLG1, ERC1, AP2A2, FADS2, NCAPD2, YIPF1, BAZ2A, NOXO1, QNG1, CLGN, SGF29, FBLN1, GALNT2, TFF3, PMM1, C15orf62, SMARCC1, APTX, NUPR2, ILRUN, ERCC4, UBOX5, NRIP3, ESPN, ZNF416, YPEL2, ZMYM3, SKIC8, HIRIP3, RASL10A, RCBTB1, DNAH14, GCN1, HPSE, TMEM37, ANKEF1, ZNF10, KAT6A, WDR73, DVL2, NSD3, ARRB2, MUC2, DGKZ, BCR, MORN3, TBL1Y, MYADM, CFAP68, ATG9A, ELF4, PLIN4, SAFB, RXRA, TSPAN14, UNC13D, ZBTB16, CCP110, MDK, DNAAF4, ARL15, KREMEN1, CMTR1, RRM2, BUD13, CAPZB, CHAF1B, HCFC1R1, LYRM2, GGH, CLPSL2, MTG1, FAM234A, PXN, WTAP, GOSR1, DCDC1, UGT1A8, PEX39, FPGT, CDH2, GLUD2, GNG10, ACVR1C, ST3GAL4, CIT, G0S2, PTPRU, REEP2, CDC37L1, SPPL3, CELF5, PTPN22, TBC1D2, CES1, TMPRSS3, ELFN2, ANKRD54, ERLN, NLGN2, TBCD, TBL1X, DDIT4L, MOB3B, LRRC2, PTPN13, INTS12, MLLT1, SAXO6, MLXIP, SLC16A1, SIMC1, MED7, EP300, MBD6, KRT13, VIPR1, CAV2, TBC1D10B, SUFU, RPA1, RNF7, WNT10A, TMEM182, CSTPP1, ZER1, KIF3C, PLEC, SREBF1, DGCR2, CDT1, SDHA, FAM228B, HECTD2, TCTN2, ARHGAP10, HDAC11, KIAA0513, AHNAK2, WWTR1, EPPK1, SLC25A18, MPRIP, PDPK1, CFAP70, PRR4, TRAPPC9, ZNF438, ARHGAP11A, TRAPPC12, TMC8, FGD4, IKZF5, TMEM216, SLX4, DRC3, ABCA3, RAB11FIP4, THRA, ADRA2C, PPP6R2, C6orf89, PPP1R3D, PYGO2, L2HGDH, BTN3A2, MFAP4, GABRB1, ZFYVE28, LPGAT1, TANC2, FAM47A, AHRR, TMEM62, AIFM1, PRB4, AP5S1, CAPN5, NEDD4L, DHTKD1, POGZ, TTC12, USP22, CTSV, PPM1A, AGPAT1, LZIC, CHD7, CAMP, NUP62, UBE2L3, ZNF286A, AP2A1, RERE, LRRC3, RPS6KA2, ZNF703, TRIM34, VCF2, UNC45A, C7orf25, DLG2, METTL18, SBF1, TAF1A, RPS23, FSCN1, BRD3, SIRT3, RMND5B, SETDB1, EPHB3, H2AX, EDN1, VSIG10, DYNC1H1, POMGNT2, KANK2, YLPM1, CD47, MICAL2, FLNC, ALPP, ZNF587, THEM6, NKIRAS2, EBAG9, SPON2, AMD1, PIGP, SPECC1L, PC, GNPDA2, TMEM94, TMEM87A, PTPN1, NDUFA2, TAF15, MED12, GJC3, CLK4, UBXN4, RGL4, DUX4, ASIC1, CRAT, RNF26, MAP6D1, PLEKHG6, MYNN, PHF12, HNF4G, MEGF8, BRD1, GAL3ST1, ZCCHC9, ZNF629, CDK19, SPAST, PTPRS, ABHD12B, AGBL5, PRKACA, CASP2, PIK3R2, NCKIPSD, CENPK, ZCCHC3, TJP2, NES, MT1M, MAD1L1, RRN3, BTC, ULBP1, UNC93B1, SIN3A, EAF2, DNAH11, SLC37A2, CPT1B, SOX13, GAS6, MVB12B, CETN2, NEK1, CCNT1, ALDH4A1, EXOC6B, CAMSAP1, KIF1C, LMCD1, TLN1, RBIS, MTHFD1, CUTA, INAFM1, TXNDC9, RNF180, ZNF644, PALM, H1-10, CDKAL1, SPIN4, SPINK4, LNPEP, CHMP3, SIRPB2, SPINT1, TYW1, KDF1, ZNF257, GPER1, CRTAP, NYNRIN, MREG, GUCY2C, SPATC1L, CTDSP2, PITPNM2, UBAP2L, NUCB2, GLOD5, CCDC171, MAPT, SP3, BCL9, SLC28A2, KDM5C, FOXK1, PRAF2, ATAD5, CABIN1, GAS2L2, GNL1, SLC35B3, EPC1, POLR2A, EPN2, SHPRH, CBFA2T2, ABCB1, FKBP7, SCGB2A1, RIDA, NTM, FN3K, KRT4, DNAJC15, F8, CSNK1G1, NUP50, CDYL, TKFC, CTNNA1, MID1IP1, TBC1D12, TTC7B, SERPINB7, NTF4, MCM5, ALDH1L1, BCKDK, RGP1, KCNS1, NPEPPS, VAPA, AGO1, N4BP2L2, GALNT6, IL1RN, CYB5A, SLA2, UGGT2, TRMT13, SCN8A, GP1BB, STEEP1, GORAB, CEP85L, SYNE3, NDUFA5, ENY2, SECISBP2L, ZFR, P3H4, TNRC18, PALS1, ODR4, CENPB, FA2H, MDP1, TMEM35B, TCF3, FLNA, VARS1, ERO1B, IER3IP1, PRKCSH, NR2F2, EFNB2, MTMR6, PRR7, TP53RK, SYT12, AHNAK, SLC16A9, FCGR2A, PHF13, CLDND1, TRMO, GJA3, ZFAT, LYPD5, CBLN4, TFAM, OSGIN1, NRP1, SAMD5, EHF, KCNAB3, TAF1L, PLEKHA6, HSD17B6, IFFO1, ZNF780A, PLBD1, CNPY2, RNF6, MAU2, HMCES, RNF10, DPYSL2, DNAAF5, NMUR1, SLC7A14, LMF2, CARHSP1, UBL4A, FAM24B, METTL14, TGOLN2, ZNF684, DPH5, MT1F, NEK11, TCAF1, LIMK2, MYO5A, ZNF268, SLC44A5, TSEN2, MGST2, PARP16, SKI, INPP5D, ZNF764, AAAS, PAG1, MYH2, ZBTB26, NUDT3, SETDB2, ZMYM6, THRSP, DIP2C, HAPLN3, PLA2G12B, ARHGEF28, BLCAP, DCAF1, KIF18B, PCP4, KAT6B, ZNF701, ANKRD13C, SASH1, CYP2D6, CIZ1, CHCHD7, TTC22, FBXO15, HS1BP3, ENTPD7, C1QL4, KLHL26, ZBED4, TMEM44, PPP1R10, RSPH3, SETD1B, PKP1, CLDN4, ARHGEF33, NUFIP2, TBCEL, VEZT, BTN2A2, C1orf115, SSR1, SKAP2, ZNF443, PREPL, PTPN14, FASN, FKBP9, NUDT2, CPTP, PLEKHM3, CDC45, ANKRD28, IFIH1, PNPLA6, TOMM20L, IGFBP6, STK11IP, INPP5A, COX11, NOC2L, MCTP2, THEM4, CXCL1, TAB1, CLCN6, SPC24, ZNF44, PPP1R16B, SEC22C, SBK1, PSMG2, TRIM37, FXYD2, CA5B, SGPP1, TNFRSF13C, CPAP, TP73, ARHGAP26, MNX1, WNT6, BAG6, SPTAN1, PIEZO1, THSD4, ZNF30, DCTN5, FYCO1, HELZ, PKNOX1, LRP1, TRIM8, MARVELD3, ZNF646, CDC42SE2, P2RY1, C4orf33, CASP5, CNTRL, CPA2, GMEB2, POR, RBM33, MTRR, GSR, PRRC2A, WRAP53, GRK5, ASB1, ATP8B3, ST7L, DCAF13, PAK6, BCORL1, TIMM13, TIMP2, EMP2, MCM2, TOR1A, HNRNPUL2, FAM174B, ZNF735, TTYH2, HERC2, ZNF326, FER, ITGB6, CDAN1, EMC10, SPATA6, SUV39H1, APOL3, CELF3, TRIAP1, RNF208, CCDC32, NAT9, GRIA4, LPCAT3, C11orf71, KIF16B, MYCL, DNAI4, PSTK, SLC25A1, MELTF, PLOD1, CAMK2N2, USP2, THAP12, ATP13A2, SIRPA, SYCE1L, HNMT, RBM14, F9, PIK3CD, ZNF729, TMEM165, MAZ, NAALADL2, GASK1B, CROCC, SAMD1, MECP2, FAAP24, ADGRL2, TMEM50B, HASPIN, PRKCZ, ZNF564, HOXB13, AACS, STH, PRKCA, SAMD9L, RNF207, ARL14EP, CELSR3, SPIN3, LLPH, PIGY, POC1B, SLC22A15, CLRN3, EBLN2, FLOT2, KMT5A, PRR36, IFT140, F2R, AKT2, PPL, HNRNPCL1, CIDEC, PRELID3B, TPD52L1, RPE, SACK1B, RNF40, PDSS1, NHERF1, PLA2G4A, ZBTB14, SGO1, LGALS8, XRN1, CHD3, STAT4, CEACAM5, MTMR10, ELOVL6, CCNF, SLPI, TMEM150A, CABYR, DDN, AIP, MSANTD1, PROS1, ACACA, RMI1, PIERCE2, LACRT, PHGDH, RING1, PPP1R14A, CCL4L2, INF2, RPRD2, PLGRKT, ZNF561, CYB5R3, ZHX3, TRANK1, SMG1, FAS, GPR143, PI4K2A, SYCE2, CD14, MINDY3, GOSR2, GRB14, TRIM77, CHD6, BHLHE41, SCAF4, CD99, ZNF91, TUBA1A, MBOAT1, OTUD7B, PAQR7, ZC2HC1A, PDLIM1, TULP3, IDH2, AMIGO3, MT1G, TMEM168, POLD1, TBC1D13, SLC41A3, IL22RA1, RASA3
